Source: Rummagene, which extracts columns of genes from supplementary tables. Genes are given as human symbols even where the study used another organism, and not in the table's order.

Genes (7): DKK1, MMP1, MMP2, TIMP1, TIMP2, TIMP3, TNFRSF11B
Column: 13287_2020_2035_MOESM4_ESM.xlsx-Supplementary_table_3-Unnamed_2
Caption: Review Board approval. Written informed consent was obtained from all donors. In detail, ASC (**1**)  Additional file 4: Supplementary Table 1. ASC features. Details of culture conditions (CTRL, Osteoinduction and Adipoinduction) and performed assays are reported. Supplementary Table 2. Functional enriched processes identified with STRING through OA-related keywords (Chondro-, Metabol-,Catabol-, Inflamm- and Matrix). GO: Gene ontology identifier. Supplementary Table 3.Quantification of OA-related factors in ASC-CM (n = 3) expressed as mean ± SD. Details of the biological processes in which each factors is involved, according to Supplementary Table 2, are also provided. Supplementary Table 4. Principal Component Analysis (PCA) details by XLSTAT software. Number of factors analyzed for each OA-related keyword are reported in brackets. Supplementary Table 5. nLC-MS/MS quantification of OA-related factors in ASC-CM and ASC-EV (n = 3). Factors significantly different between CM and EV samples are in bold. Proteins more abundant in EV that in CM are highlighted in gray

Genes (40): ACAN, ADAM10, ADAM12, ADAM17, ADAM9, ADAMTS1, BGN, BMP1, COL12A1, COL14A1, COL15A1, COL16A1, COL18A1, COL1A1, COL1A2, COL3A1, COL4A2, COL5A1, COL5A2, COL5A3, COL6A1, COL6A2, COL6A3, COL8A1, COMP, CSPG4, DCN, DKK1, DKK3, FMOD, HEXA, HEXB, MMP1, MMP14, MMP2, OMD, TIMP1, TIMP2, VCAN, VEGFC
Column: 13287_2020_2035_MOESM4_ESM.xlsx-Supplementary_table_5-Unnamed_2

Paper: PMC7711257
